Paper: PMC9934631 (part 2 of 4)
Gene lists read by software from the paper's tables and supplementary files (Rummagene). Names were converted to human gene symbols, whatever the organism studied; row order is not kept.

Column: media-11.xlsx-B_WNT3A-gene_id
Caption: number of eQTL pairs = 2,025 Vehicle; 2,075 WNT3A; 1,961 CHIR (Fig. 3C–D, tables S10–**11**)
Genes (1496): GCDH, ROPN1B, C8orf82, DDOST, TRPM1, GRIN2A, ATP8B3, SH2D1B, ARL16, AP3M2, EPHX4, NARS2, EFCAB13, DCXR, RBM23, PIK3C3, SETD9, SIRPB1, FASTKD4, KBTBD7, ZDHHC5, CALM3, SPDYE5, ZNF534, NIPSNAP3A, PXDNL, NDUFS1, OXLD1, GLG1, ERC2, PDK3, DCAF4, FPGT, DNAH5, HPCA, TK2, ATP6V0E2, PAPSS1, SURF1, NAAA, B3GALT6, EPM2A, CYC1, UBE2L3, SEC24C, DPH3, CTSK, DRAXIN, FNIP2, UBXN2B, RPS6KB2, MTPAP, DDX51, RPL17-C18orf32, RMDN2, PCDHB3, TMEM250, KIF6, SRA1, FDXACB1, CPQ, EIF2B2, RAPGEF3, CCDC154, H4C8, PHYH, QSOX2, SLC27A3, ELAC2, LRRIQ3, USP17L2, FRAT1, NPIPB13, HIBCH, EIF2A, CCDC122, ADA, ARAP1, RHCG, CEP41, SAP25, C19orf53, HYAL3, BRK1, SEMA4D, OGFOD3, PPP2R2B, LGALS4, TMPRSS7, SLC13A4, ZNF696, TMC2, PTGIS, TPST2, BORCS7, PRPSAP2, RNASE1, ALDOB, CEP250, ALG11, NPIPB5, WDSUB1, PDE2A, RAET1G, NKAIN4, RNASEL, H3C13, LPGAT1, CMA1, ZNF484, DSCAM, CWC15, ABCC9, CAPN2, ATP23, BAALC, ALS2, CAB39L, C6orf118, GSTT2B, SETDB2, PEX2, ATP10D, STAP2, CRISPLD2, TEF, IFT122, NTPCR, TIMM10, CSGALNACT2, FBXL16, MRPL14, CARS2, THBS2, NMRAL1, ADH4, OSGEP, TSBP1, ONECUT2, SPDYE8, FAM194C, SART3, AHCY, GOLGA8O, KIF23, ZNF785, ASNSD1, TP73, HEBP2, DCAF16, DCBLD2, STK39, ZNF568, SORCS1, SLC3A1, SLC35F3, LIPI, NDUFS5, ACAD9, PTGR2, PNPLA2, ZNF334, LYSMD4, SIRT5, LRIT3, ENO4, LIPT1, ENTPD4, MAN2B2, GRPEL1, LRRC37A2, RPF1, NAA80, SERPINB10, CHRNA5, SHMT1, COL16A1, MPPE1, ERAP1, PCGF3, CCDC7, AGA, IL5RA, APIP, PRSS56, DNLZ, MALT1, STAT4, ARRDC1, LPIN2, RIBC2, DZIP1L, EXOC3, GNRHR, TAP2, METTL27, PHTF1, GRK3, FBXO7, PON2, LYRM4, STN1, ARHGAP26, GLIPR1L2, C9orf72, TAS2R43, C2orf72, VPS33A, ASCL5, FNTA, POMT1, WDR33, PMM2, IRAK1BP1, RGS14, DYNC2H1, PCDHB16, PUS10, SLC20A1, P2RX6, EIF2AK3, RUSF1, MAPKAPK5, PIMREG, ZNF626, HAPLN3, MAP2K2, ACTR1A, MTRF1L, GCFC2, NBPF3, DHRS4L2, GTF2H5, CENPW, SCART1, UPK1B, NUAK1, AFG2B, RIDA, ASRGL1, SMARCE1, KNSTRN, CLDN15, TOMM7, AQR, ZP3, TH, GRIN3B, CKMT1A, AK9, ZSCAN12, H4C6, P2RY1, MRPS21, FDX1, SPPL3, TSHR, LDAF1, PALS2, TEN1, IQGAP1, NPIPA5, PKDREJ, DUOX1, EBPL, SLC25A45, P3H3, ZNF69, BIVM, CXCL16, DORIP1, TPGS2, PABPC1L, RBM15B, NECAB2, PCDHA9, PNPT1, ZNF695, PRUNE2, PRORP, MRPL23, CYP4F11, DECR2, MTA3, NEK3, C1QTNF7, WDR18, RGR, GLIPR2, PHPT1, CDHR2, PTPMT1, TRAPPC4, MRPL42, LZTR1, UCP2, WRAP73, SLC25A43, CEMIP, TMEM9, MRI1, ST6GAL1, TFE3, ITGB3, SRP72, TSPAN11, IFT46, DNAJB12, GATC, PHACTR4, IGFLR1, TNN, SAMD9L, TDP1, YTHDC2, KRABD5, SCN2A, SLC28A2, CASP9, WBP2NL, CCNDBP1, SNX32, LARS1, RMDN1, DSC2, PSMC5, PSTPIP2, GDAP1, PRMT3, C14orf119, LCA5L, LGALS1, CFAP126, FAM135B, PLPP2, PNP, BMPER, DPM2, CCDC81, CREG1, IQCB1, MYO15A, PILRB, C1QTNF6, NDUFAF4, LONP2, RPS8, SLC9A8, MMP23B, HFM1, LYNX1, PYGO1, TULP2, PCCB, PTK6, RABEP1, ZNF469, TSPAN15, ERAP2, CYB5R3, IRAK3, NCKIPSD, KAT8, ABCC8, RBL2, BEND6, CLHC1, OVCH1, RPL13, MAPDA, THUMPD2, WASF1, ARSJ, SCUBE1, RDM1, BST2, NAGA, NMB, ERCC2, CCDC116, ETHE1, PERP, PPIL2, SLC7A9, NPIPA3, TRANK1, PSMD5, SULT1C4, ATG7, GSTM1, ADH5, GSTM4, TMEM229A, SCAMP5, MTHFS, RIPOR3, NUP88, CTTNBP2, ULBP2, LHPP, WDR11, DZIP1, NSF, SAXO2, GAL3ST2, SIGIRR, BAIAP2L1, ZNF175, TOX2, SMIM19, NPIPB12, SAR1A, TJP2, SGIP1, AMACR, SLC18A1, ATG10, MBIP, PRKACB, CEP104, THNSL1, CFAP418, H6PD, ASIC3, UFSP2, CPT1B, CPNE3, CMTM3, MYH11, FADS3, LRRTM3, NBPF26, RMI2, GBP3, HLA-F, STYXL1, APPBP2, NECTIN1, OSBPL1A, TRMU, RAD51C, CAMLG, HAUS2, ZNF793, MMD, TOR3A, GFOD2, SELENOO, TLCD3B, PIK3CD, CYRIA, TUBA1C, PRIMPOL, CRISPLD1, RNASEH2C, FBXO39, ZNF213, MICA, STK36, TCEANC, MAEL, AXIN1, PLP1, RRH, EVI5, BPHL, MFGE8, AMIGO1, KHK, PDE8B, VAPB, HSPA4, EFHB, EXOSC6, CDK10, INTS1, CEACAM1, LSG1, DPYSL4, TSPAN10, ARPC2, SLC9A5, LACTB2, LRCH4, MAP3K6, TBC1D8B, PGM2, EFHC2, ART5, MCM9, PWWP2A, OTUD3, XPC, CLCN2, NNT, RASA3, TSTD1, NAA16, DNAAF4, GNG12, ZNF264, TMPRSS5, PCDHB8, ZNF493, PEX6, TMEM187, SLC1A6, NUDT10, PRSS35, RTL8A, PTPN2, MXRA7, NTAQ1, MYRFL, PSMB9, SPMAP2L, TMOD3, THNSL2, NECTIN3, RNF123, CLBA1, HEXA, OTOA, SMDT1, PRSS55, HPCAL4, SLC18A3, HEATR3, BCLAF3, HYCC1, PROM1, ANXA5, KCND3, PNRC2, SAMD4B, CARNS1, RFWD3, NGRN, DDTL, RFT1, WASF3, PCDHA12, MRPL34, NT5M, EPS8L1, SLC60A2, FGFR4, CLEC2D, NSUN6, MZT2A, PLEKHA7, SLC38A7, DHFR, TMEM98, H4C2, ACVR2A, NEURL2, ARMC10, TECTB, COA6, RPL36AL, PEBP1, CHST15, MORN4, GDPD2, SIRAL2, BDNF, RGPD8, TXNRD3, SLC26A11, ZNF239, TMEM17, CTC1, ABCA12, DNAJC15, CNTN4, CABCOCO1, TBC1D2, MCFD2, TMBIM4, NDUFA10, THEM4, RCAN1, SLC35A5, WDR31, SHROOM4, KIF24, TFAP2A, FAIM2, NPAS2, MTUS1, DYNC2I1, TBKBP1, FAM221A, PDP2, SLC47A1, CAT, TAS2R19, MTRR, SYT14, CLPP, LY6G5C, ZFP1, TYMP, SLC9D1, NQO2, CCDC25, PPFIA1, SLC45A1, C1R, DBNL, CATSPER2, GLB1, MSH3, TTC4, CNN1, SEPTIN2, SLC39A4, DIS3L, MAP6D1, DDX55, TMTC1, POFUT3, UBASH3B, ZNF835, SLIT1, PAX8, ZNF232, PKDCC, PNPLA7, ACCS, EEF1AKMT3, TCTN3, GNG7, S100A13, FIBP, YBEY, CTBS, CNMD, NUP42, LMCD1, PSMD13, ALDH8A1, FCGRT, MAPK13, ZNF419, AQP11, LILRA6, NOXA1, POLR1A, C5orf63, TMEM39A, ALKBH3, TYR, ATP1B1, APTX, ZNF135, LIN7A, UGT2B7, LILRB3, LIX1, SLC26A7, ABHD12, IFIT1, VRK3, ETFA, THSD1, ZSWIM7, CCDC163, EPHB2, ZSCAN18, NCOA1, ZNF761, GLE1, C1orf174, GATD3, ITPRIP, DNALI1, TPM2, NELFB, INAVA, ALDH7A1, EPDR1, C11orf87, ENDOG, UPP1, ERV3-1, RPS6KA1, MDH1B, SLC9A3, RSPH3, KYAT3, GPC1, KCNIP1, TMPRSS11D, COQ10A, SLC51A, NOTCH2NLR, ZFP30, ZNF786, ASAH2, LCLAT1, IFI27L2, XRCC1, SMIM26, HSPBAP1, CAND2, HAUS8, OMA1, LRWD1, CDO1, TATDN2, GNPDA2, GAB2, ANKRD9, NEFH, INPP4B, CDIP1, PCYOX1L, TMEM177, DUS3L, CRYZ, FBXO38, TTC27, ULK2, HMGCL, FYCO1, ERVK3-1, TRHR, RAB2B, TTC23, NSUN7, ADAP2, RPAP1, CARD19, PPCDC, SNAP29, LEPR, WDR91, PSMB5, LY6G5B, RNF19A, CASP1, SRD5A3, KLHL17, CLDN4, TRIP4, MYO1B, POMT2, PHKA1, AMH, POLR1D, GPX2, PANX2, FZD7, FCGBP, NDUFAF2, NDUFA6, LGMN, ATP13A3, CDS2, STARD10, PARP9, ZNF124, BBS9, AHI1, TRMT61B, BEX2, ALDOC, APMAP, TMEM38B, CRACR2B, CARD14, LRRCC1, MISP3, KRI1, MDH2, KCTD20, VPS11, ZDHHC7, GPATCH11, ENPP4, VAMP4, CNKSR1, CRHR2, POLI, MTCH2, NCOR2, SESTD1, EIF2AK1, CCDC127, GP6, TMEM116, EXT2, BCL9, CC2D2B, PARD6A, PGAP6, RBCK1, ZNF713, TMLHE, TTC12, LEPROT, NEK9, TTC32, CENPU, NADSYN1, PLGLB1, ACP6, NOMO3, C8orf58, ANAPC13, PIGP, MATN2, LAP3, CD320, ZNF487, MOSPD2, FPGT-TNNI3K, ACTR8, SCP2, IQCN, STUM, RRP15, FAHD1, PPM1J, GNB4, FANCA, RHOJ, GOT2, ZNF548, COG6, MRPS7, FHOD1, CDC7, ZNF570, CCDC74A, GZF1, TMEM232, HGFAC, GSTP1, PSORS1C1, TAF1C, IGSF9B, CKMT1B, CFDP1, CLDN18, ZNF512B, RPS18, SLC37A4, ANKRD18A, PCDHA13, CLN8, CCDC175, BTN3A1, XKR5, NTF3, WDR6, SLC25A16, CLU, SLC2A11, SLFN12, LONRF1, CASP8, MICAL1, RDH13, F8A1, ZFAND2A, SMTNL1, TSGA10, PDXDC1, STK31, ZSCAN23, FLYWCH1, ZDHHC15, L3HYPDH, SLC41A2, PCOLCE2, PM20D2, PFKFB1, RPL8, TOGARAM2, MANBAL, FAT2, RNF166, CTSS, CFAP58, TCTN2, MUC20, NSUN4, CCDC40, LACC1, GNPAT, AP3D1, ALDH1L1, DISP2, TET2, AP1G2, EOLA1, SYT3, GTF3C6, PSMC3, PYROXD2, SPATA20, FLNB, ARL6IP5, SHTN1, IP6K2, GRM7, ZNF304, OSBPL3, TTC34, NPR2, HEATR1, TLCD3A, SDSL, LIAT1, SLC39A11, TNFRSF17, ALG1, KCNK12, FHAD1, YIF1B, PEX11G, MGST2, SLC25A15, ZNF593OS, TMEM80, OCLN, ZNF492, SMARCD2, RBM44, FARP2, GTF2H1, PPP1R21, IL17RA, LRRC23, ZNF132, SEMA3A, TES, GATB, SPCS2, MRPL39, ZNF417, CRCP, SREK1IP1, C9orf40, COLEC11, UTP25, CARNMT1, TAFA1, SLC22A23, SLC25A24, CHST3, DEMA1, MAN1C1, DNAH7, SMIM3, SLC16A13, CLTRN, GUK1, TTC38, LPAR4, ZSCAN21, ZNF257, RCBTB1, RWDD2B, ZNF669, ATP10A, BKGD, MRAP2, HSDL2, CPSF2, ZNF600, ARSD, GNB5, GRAMD4, STEAP2, DDX17, SUMF1, RNF224, NXPH2, SLC22A1, AGT, MAPT, ARPC5L, NAA38, TSPO2, TMEM243, ATP5MC3, SFXN4, MRPS34, GRAMD1C, IFI27L1, C5AR1, GSTM3, TYSND1, CDC42EP5, NUDT2, SPDYE15, ABCA3, GTF2IRD2, CYP4V2, GRTP1, UNC5CL, PNCK, NCAN, SRD5A1, KLF15, TG, NOSTRIN, VCAN, GSTO1, TAF1B, MYOZ3, TIGD6, IL27RA, TPPP, THY1, DNA2, ADAM15, WDR86, APOOL, VTI1B, RPS23, MMUT, ZFHX3, MYOM2, RNF38, SYNRG, FECH, PNMA8A, SHISA4, LYG2, HAUS4, RBFA, INTS4, VPS39, MRPL43, CADPS, CPNE1, NGDN, LRRC37A, VAMP3, RETREG2, DHRS4, MMP24OS, CROCC, CLK4, ZNF100, ZNF415, PILRA, NEMP2, NLRP2, ACSS1, BTBD9, ZNF525, DDX3X, TRIM37, NAIP, TRMT112, HEPHL1, HLA-A, ENGASE, SLC5A9, SMIM10L2A, ACER3, DNAJC8, ACTMAP, FTSJ3, F2RL1, HPR, PTPN7, CRTAP, ADK, APOBEC3F, MYLK4, NPIPA2, PIR, OMD, NVL, CCDC78, SCAPER, FIGNL1, SOHLH2, MTMR1, TGM1, BET1L, ANTXR1, DAGLB, PVRIG, CNTLN, OAS3, HADHB, RUVBL2, DDX60L, GNAL, TRAPPC2B, SETD3, SH2D1A, TIPRL, HPS5, TMEM26, TRIL, GPR180, SPDYE14, TMEM220, SLC9B2, PIN4, ZNF736, MFSD6, PPP1R14C, MAP7D2, FBLL1, SDHA, HID1, CCR1, RPL14, SGSM2, ST7L, PIP5KL1, TEX261, RPS26, ZNF880, PPP1R3B, MPP2, PCTP, TAMM41, SPATA6L, CCDC171, PIDD1, CCDC57, IL17RD, FAM193A, TRIOBP, AP4B1, PDZRN3, STXBP3, KLHDC7A, PDHX, SHROOM2, SRR, PPFIA2, TSPAN13, DENND6B, DHRS7, TARS2, CGREF1, SLC37A2, MC1R, CHMP3, SLC36A1, FBXO15, BTBD2, XKR9, SLC25A41, RBBP9, GRIK4, SLC5A6, PTCD1, SLC27A6, RSU1, RCN1, ATIC, DNAJB4, TBC1D4, PDHB, MECR, RIOK2, SPSB2, RGPD5, TBCK, SPEN, SURF6, KLHL15, PRMT7, FAM3A, MAN2B1, CTSF, STMP1, CORO7, B3GAT2, CRYBB2, EPS8L2, ZNHIT3, RBM43, CYTH2, PRSS51, ABCD4, TSPAN33, PPHLN1, EMC1, P2RX4, QRSL1, MED28, NACAD, ZNRF2, AKAP3, KANTR, PLPPR2, CPT1C, TOP1MT, ALG1L2, CCDC32, ENDOD1, ACSS3, TMEM14C, XYLT2, SPHKAP, SORD, ATF6B, AGAP9, SYN3, KDELR2, DCAKD, NAPRT, CAST, SPP1, IFITM3, STX3, CDRT15, SNX16, ACOX2, GRHPR, GUCA1B, PPIE, ARSA, ARL3, A3GALT2, VPS29, AP3B2, RPL12, NSA2, TTC5, ZNF514, KCTD2, FOXRED1, ABCB4, CNN2, TMEM230, COG4, CNKSR3, GPR173, MRPL51, HLA-G, MAPK3, LGR4, LAPTM4B, DRAM2, ENDOV, TAS2R31, SMARCAL1, AS3MT, RHPN2, TRIM66, DMAP1, PROCA1, HEMK1, WASHC3, ZNF655, ETFDH, ZNF320, NT5DC1, LARS2, LRPAP1, SLC38A11, ZNF211, SH3PXD2B, CHURC1, SPIRE2, PSMG4, APOL4, GALNT3, DAB1, MICB, MED25, SAMM50, DLD, MRPL19, COL5A3, UBOX5, NOM1, ZNF718, TAFA3, GPR161, MRPL54, ASPA, ABCA5, ZNF808, NMRK1, METTL2B, MGST1, GALNT18, VPS36, GPSM2, GALM, FIZ1, KCNN3, PRKAA2, ZNG1A, SLC35C1, GPR158, AKNAD1, GTF2H2, TMEM131L, ARHGAP27, ZSCAN1, OGFOD2, SYCE3, CDH8, DPY19L2, NUCB2, SND1, SLC1A1, TYW1B, OSBP2, SELENOF, ATP6V1E2, CCDC34, FAAP20, RPUSD3, PWP2, S100A16, NEB, CFAP251, EIF1AD, ZNF266, RAET1E, ECSIT, CLSTN2, GRK4, MRPS10, CNPY3, ARHGEF16, DNPH1, ENTREP2, WIPI1, B3GALT5, ZNF559, MAPKAPK3, TMPRSS11A, TSPO, STARD3, SH3BGRL, STAB2, PIANP, AP3S2, TRPM8, TNFRSF13C, DUSP18, SMU1, PCSK2, NUDT14, HDDC2, CPSF1, KANSL3, VEGFD, ULK4, TRAPPC2, TMEM94, NT5C1A, ANKRD45, GNA14, PPIL3, FAM53A, CYB5D2, DRC8, SPATA1, FGF1, LNX1, GTF2H2C, LRRC34, ST6GALNAC2, PKNOX2, MUL1, BACE2, UBA6, GALC, TAF1A, OSBPL10, IL21R, C1orf50, ZNF28, ATRAID, QDPR, SLC24A1, PCSK1N, CTNNA1, SPRED2, PIGB, ATP2C2, RIPPLY2, ATP6V1D, RAB29, ARTN, STYXL2, ITPA, MAN2A1, IL17RC, SH2D6, ADAT1, DPYSL5, ZNF605, D2HGDH, PIGZ, FLT4, ZNF503, DARS2, ZNF268, FAH, VN1R1, SLC9C2, HECTD4, POMZP3, ABCC4, NUDT13, ESPNL, SHF, ZNF283, SUSD1, EMC9, CHL1, KIAA1755, H1-3, CISD1, MTMR11, SLC35A1, NPRL3, DNTTIP1, TACR2, TENM1, CD46, POLR1B, CCZ1B, RABGEF1, SNAPC1, RPS2, PCDHB11, ASPHD2, TMEM59, LDB3, LIMD1, MLC1, SPA17, CYP2E1, MMACHC, PSMC4, NT5C3B, PRH1, SCIMP, PCDHA11, CCHCR1, NME1-NME2, CA5B, SHPK, FN3KRP, LANCL3, PM20D1, NPIPB11, C1QTNF12, LDAH, TRMT44, ZNF483, REEP6, SSR1, MIS12, LBH, GAA, NME6, DENND1B, AP1S1, CASP7, ZNF682, GPNMB, TEKT1, XRRA1, RPL29, SCG5, SNX5, ZNF391, CD151, KANSL1, PRELID3B, CERS4, SNX22, WFIKKN1, ARMC1, ZNF44, NAPG, GET1, SEC14L1, FZD1, RBM6, CHST9, TSEN2, KLRB1

Column: media-11.xlsx-B_WNT3A-gene_name
Caption: number of eQTL pairs = 2,025 Vehicle; 2,075 WNT3A; 1,961 CHIR (Fig. 3C–D, tables S10–**11**)
Genes (1498): SETDB2, PUS10, LONRF1, SLC18A3, MAPKAPK3, H4C8, TYSND1, MMP23B, RPS26, ZSCAN23, OSGEP, TAF1A, PIGB, LEPROT, P2RY1, GTF2IRD2, MAPDA, PROM1, ALG1, PFKFB1, NECTIN1, ASIC3, SMIM3, HYCC1, BAIAP2L1, EXT2, VEGFD, HEATR3, NACAD, SIRAL2, TPST2, RUSF1, UTP25, BORCS7, CCR1, SLC20A1, FAH, CYC1, NKAIN4, PCDHB8, AHCY, SPIRE2, QRSL1, ITPA, CCDC116, CFAP126, NCKIPSD, GALM, STUM, TMEM250, DCBLD2, MGST1, TSPAN13, LGR4, ASCL5, DPH3, ST6GALNAC2, LMCD1, CRTAP, THEM4, SHPK, CISD1, IL17RC, CPNE1, QDPR, CHST3, MC1R, GAB2, IFI27L1, HMGCL, SLC39A11, LEPR, TFAP2A, XKR5, DDX3X, FBXO7, HLA-G, DEMA1, PLPP2, DISP2, CA5B, AKNAD1, TLCD3A, SPDYE11, TMEM39A, NIPSNAP3A, DDTL, TTC32, MAP3K6, PSMG4, ZNF320, SPRED2, NUDT13, FAM194C, HDDC2, STAB2, PIDD1, KNSTRN, ZNF232, GPSM2, LPGAT1, SPSB2, TMEM26, ZNF600, RPL8, ZNF304, TTC5, USP17L2, PTGR2, KCNN3, GSTT2B, OVCH1, MRPL54, ULBP2, SORCS1, PHYH, WBP2NL, LZTR1, ENTREP2, SLC37A2, NCAN, IFIT1, PSMD13, GFOD2, SHF, PCYOX1L, GRPEL1, IFT46, HSPA4, RBM43, GNAL, MISP3, PRSS55, ATG10, SURF6, PKDREJ, B3GALT5, ETHE1, GTF2H1, PGAP6, RNASE1, FBXO38, EFCAB13, LPAR4, TIMM10, KCTD20, ARHGAP27, RPS2, KLRB1, LIPI, TRIM37, CHST15, XRCC1, GATD3, TRAPPC2B, NMRAL1, SCG5, IQCN, TAS2R31, UBOX5, HYAL3, TAMM41, TNFRSF13C, BTN3A1, CRACR2B, WASHC3, MCM9, C8orf58, NUCB2, SLC22A1, DPYSL4, COL5A3, PARP9, ETFDH, SERPINB10, TGM1, TSPO, AQP11, TATDN2, ALDH1L1, POLI, TAF1C, APOBEC3F, TRMT61B, OAS3, COG6, CKMT1A, SMARCD2, B3GALT6, DARS2, THNSL2, SREK1IP1, LRIT3, TMEM229A, MMACHC, SLIT1, PRMT7, WIPI1, TCTN3, ANXA5, SLC24A1, SLC38A7, CENPU, PNP, ARL16, C1R, FHOD1, CCDC154, FAM221A, EIF1AD, NT5C3B, DPM2, TES, KIF23, ACTMAP, LYG2, SURF1, IRAK1BP1, DDX51, MRPS21, ZNF264, CEMIP, ERV3-1, KCTD2, RBM23, GRAMD1C, CTSS, PMM2, GPC1, VAMP3, SLC51A, DUSP18, RNF123, PTCD1, HEPHL1, SELENOF, CFAP58, SLC28A2, NECAB2, ADAP2, PIK3C3, FPGT-TNNI3K, KAT8, SCIMP, NAIP, TULP2, GSTM3, CABCOCO1, TBC1D4, MAPT, CCNDBP1, PPIE, ARPC5L, MICAL1, TNN, PSMC3, GNG7, NDUFA10, ACSS1, ANTXR1, LAPTM4B, CREG1, H6PD, POLR1B, LRRC34, PSORS1C1, LIMD1, TLCD3B, ATP2C2, SESTD1, TMEM232, CDIP1, RPL13, DNAH5, NMRK1, L3HYPDH, CYP4V2, PHKA1, PTPN2, WDR18, TOX2, CLDN4, RNASEL, ABCD4, EPHB2, ASPHD2, GPNMB, TEX261, LIPT1, VPS36, S100A13, C2orf72, NARS2, RCN1, DNA2, STYXL1, SCP2, PVRIG, THNSL1, PCCB, FN3KRP, ULK2, PDZRN3, ATP23, ZFP30, CARNMT1, MMD, LCA5L, CASP7, NADSYN1, PRKAA2, OXLD1, CCDC40, CLSTN2, CADPS, SLC27A3, THY1, TBCE, QSOX2, PEX11G, SLC26A7, PTK6, VAMP4, LRCH4, GTF2H2C, WDSUB1, BTBD2, C9orf40, HEATR1, ZNF69, TBC1D8B, GOT2, CCDC81, ZNF793, WDR11, SLC27A6, CDH8, GP6, NBPF26, LRWD1, TMC2, NAPG, CAND2, NUAK1, H1-3, FARP2, THSD1, PLP1, IGSF9B, SAR1A, EEF1AKMT3, MAPKAPK5, NOTCH2NLR, FLNB, DNAJC15, SLC25A43, IL21R, GALNT18, STARD3, RETREG2, UBA6, ANKRD45, TIGD6, PARD6A, NPIPA3, ATP6V0E2, EIF2B2, KANTR, CRCP, ATG7, DNTTIP1, TAFA1, ACVR2A, SORD, IL17RA, TET2, ATP6V1D, EPS8L2, IL5RA, TTC4, CCDC25, NUDT10, SNX16, RMI2, SLC41A2, SLC2A11, SPA17, POMT1, HLA-F, MAN2A1, TMEM38B, HIBCH, MIS12, PCSK1N, ATP1B1, MYRFL, RASA3, ROPN1B, RRP15, TH, ENGASE, SMIM10L2A, DECR2, LRRC37A, SFXN4, B3GAT2, NECTIN3, LYRM4, CDS2, CRISPLD2, ERAP2, TAS2R43, HPCAL4, ARL6IP5, HFM1, LRRCC1, MANBAL, ZNF626, TYMP, CPSF2, XYLT2, FBXO39, CLK4, COLEC11, HAPLN3, ZNF334, YTHDC2, BCLAF3, FECH, AP1S1, LYNX1, CCZ1B, SPDYE8, DSCAM, ERVK3-1, SLC35C1, SEMA4D, ADAT1, SDSL, SPCS2, NOM1, OMD, SGSM2, SLC1A6, BKGD, NPRL3, PWP2, NDUFAF4, UNC5CL, ZSCAN1, PHTF1, NPR2, SPP1, TBKBP1, H4C6, TTC38, DHRS4L2, NOXA1, UBE2L3, CLCN2, NCOA1, RSU1, ATRAID, OSBPL10, RIDA, PRMT3, WASF3, NUP42, CARS2, RGR, HECTD4, MAP6D1, SLC9A8, LANCL3, ALDOC, CPNE3, SLC35F3, LGMN, TK2, AKAP3, GUCA1B, PNPT1, TAFA3, GNA14, AP3M2, FBXL16, FAM193A, SGIP1, TMEM187, BST2, FPGT, SLC9C2, APOL4, SPPL3, ADH5, TENM1, SLC26A11, AP1G2, FZD1, ZNF213, PIK3CD, SPDYE5, ZNF593OS, PDE2A, C1orf174, PRSS35, DNPH1, MED25, MRPS10, SLC9A5, TMEM131L, TMPRSS5, RNF19A, NT5DC1, GSTM1, LDB3, IL17RD, TNFRSF17, SEMA3A, TMTC1, SCART1, RPS6KB2, NQO2, DCAF4, ZFP1, POMZP3, HEMK1, NEFH, KIAA1755, PEX6, PCOLCE2, CNN2, ADH4, RBL2, TPPP, APOOL, GATC, FCGBP, LIX1, LPIN2, LYSMD4, FBLL1, UCP2, VPS29, ARSA, PRH1, PRUNE2, LARS2, LDAF1, TSPAN33, VRK3, AP3B2, CHRNA5, RNF38, ZNF695, CCDC74A, CLDN15, PDP2, NUP88, SIRPB1, TEKT1, NAA38, NEMP2, GNPAT, C1QTNF6, GOLGA8O, C9orf72, PPFIA2, CFAP418, DBNL, ZSCAN18, ACOX2, SMIM19, ABCC8, GPX2, APPBP2, INTS4, RSPH3, DDX60L, TTC12, TRAPPC4, SLFN12, FYCO1, BIVM, SLC13A4, HAUS8, PNPLA7, PEX2, CLU, HSDL2, TMEM220, LHPP, SEC24C, SH2D1B, ARMC10, HEXA, RPS18, LAP3, CCDC175, ENDOV, CAT, CHL1, SH3PXD2B, PTPN7, PRORP, TMBIM4, LDAH, POLR1A, SAMD4B, ALS2, CARD19, MUC20, ST7L, ZNF559, MTRR, PCDHA11, SYN3, GTF2H5, ENPP4, GAL3ST2, ZNF487, RIPOR3, NPIPB11, MAN1C1, TSEN2, KBTBD7, ZNF525, NAAA, RPL14, HEBP2, CKMT1B, ALDOB, PCDHA13, STK31, SYCE3, ZSCAN21, ATP13A3, LGALS1, TSPAN10, ARTN, NEB, AHI1, AGA, PON2, LNX1, EFHB, NME1-NME2, RBM15B, GRIK4, ABCA3, MRPS34, STN1, CEP41, NPIPA5, MUL1, CDK10, PSMB5, SULT1C4, PPIL3, H4C2, CFAP251, MAPK13, RGPD5, STMP1, P2RX4, CYB5R3, PLGLB1, ZNF132, FAT2, NDUFS5, LIAT1, BTBD9, GPATCH11, PPP1R3B, ZNF469, CDHR2, IP6K2, ZNF605, TMLHE, RPF1, MTMR11, CFDP1, HPS5, CDC7, KLF15, GDPD2, RHOJ, C6orf118, CAMLG, TOMM7, DNAJB12, CMTM3, DNAH7, SAMM50, RPL29, MTUS1, SOD2, FAIM2, NAA80, PWWP2A, LGALS4, ENDOD1, MYO15A, ZNF239, GNB5, SH2D6, INPP4B, HPCA, CAPN2, ONECUT2, VTI1B, EFHC2, DNAJC8, ARAP1, PRIMPOL, ZNF483, PIR, ATP6V1E2, C1QTNF12, SLC3A1, ATP5MC3, ZNF655, TIPRL, FIZ1, GLB1, GNPDA2, GRHPR, ZNF514, AP4B1, AMACR, TMEM80, VPS39, DRC8, DPYSL5, PNMA8A, C8orf82, TRIP4, PCDHA12, SIRT5, GLG1, NGRN, MRI1, TBCK, ELAC2, EVI5, TMEM98, NMB, ZNF283, GTF2H2, ZNF211, KRABD5, CALM3, ZNRF2, DIS3L, OGFOD2, TMEM230, KCNIP1, DENND1B, LRRIQ3, TPGS2, ZNF484, GUK1, ARL3, TEF, METTL27, SLC25A41, DDOST, NEK9, RCAN1, MYLK4, GNB4, CTSK, AK9, AXIN1, PAX8, TMEM14C, FRAT1, KYAT3, SAP25, ATP8B3, EPHX4, ACTR8, ZSCAN12, NTAQ1, MRPL39, CHMP3, CTC1, TRAPPC2, RBBP9, PRKACB, RNASEH2C, RUVBL2, PTGIS, MTCH2, TTC23, RPUSD3, DZIP1, FGFR4, SRD5A1, POFUT3, MFGE8, EPS8L1, C19orf53, CCDC163, BAALC, RTL8A, SMDT1, DNLZ, IGFLR1, DAB1, EMC1, MYO1B, TRMT112, DHRS4, CTNNA1, RDM1, CTSF, ZNF568, NPIPB13, RBM44, RPL17-C18orf32, CCDC122, SLC22A23, TBC1D2, LY6G5C, WDR86, GNG12, ZNF786, ABCA5, SLC7A9, C5orf63, SLC35A5, FZD7, NEK3, P2RX6, H3C13, ENO4, FNTA, SLC25A16, PAPSS1, IQGAP1, TRIL, RGS14, DUOX1, CCDC78, ASAH2, RPS8, ZNF493, NTF3, ZNF682, ABCC9, RFT1, F8A1, OSBPL3, CRYZ, SRA1, NXPH2, SETD9, ENTPD4, PNRC2, TACR2, PIN4, UBASH3B, CERS4, ZNF503, FDX1, SLC5A6, DPY19L2, PSMC5, GPR161, CNPY3, PCDHB11, TARS2, RMDN2, SELENOO, PDHB, PTPMT1, RAPGEF3, METTL2B, ZNF785, DENND6B, DCXR, C1QTNF7, SETD3, SPATA20, OGFOD3, TAS2R19, CCDC34, FAM53A, ADK, ZNF175, RAET1G, RIBC2, GAA, NPIPB5, CCDC32, AFG2B, CHURC1, VPS11, TYW1B, PDXDC1, SPDYE15, NAA16, MAEL, IL27RA, ZNHIT3, TYR, NELFB, NOSTRIN, PLPPR2, GCFC2, MRPL19, CASP1, ACP6, PPP1R21, MAP7D2, MPP2, ABCC4, GPR173, GRM7, C11orf87, ADAM15, PCDHB3, DNALI1, PNCK, ASPA, TP73, SLC9A3, MTA3, SLC25A24, ZNF135, MDH1B, ADA, SDHA, ZP3, PYROXD2, ZNF391, NDUFA6, NSA2, MCFD2, FLYWCH1, NPAS2, SLC25A45, PGM2, ZNF808, GLIPR1L2, GSTM4, FAHD1, LRRTM3, CEACAM1, GALNT3, STAT4, TSPAN11, ESPNL, NUDT2, MRPL43, TSGA10, TMPRSS11D, RABGEF1, PIANP, RBM6, NSF, FAM135B, NOMO3, VCAN, GLE1, ZNF718, ANAPC13, RHPN2, IFITM3, SLC39A4, TSPAN15, CYP2E1, TRIM66, PHPT1, SYT14, HAUS4, SMARCAL1, SNAP29, MRPL42, GNRHR, PKDCC, PIMREG, UGT2B7, LSG1, ZNF534, TG, DRAM2, ECSIT, AMIGO1, NT5M, NAPRT, FAAP20, STAP2, BDNF, SHTN1, CYB5D2, CARNS1, IFT122, AP3D1, FLT4, ASNSD1, FASTKD4, TUBA1C, PM20D2, PPP1R14C, PANX2, ALDH7A1, ST6GAL1, NAGA, CCDC7, ART5, ZNF761, PNPLA2, SUMF1, PLEKHA7, D2HGDH, CRISPLD1, DRAXIN, IFI27L2, NPIPB12, A3GALT2, CLPP, HADHB, TCTN2, CD46, FCGRT, CNTN4, EBPL, EIF2AK1, MORN4, CASP9, SHROOM4, GBP3, ACER3, SNX32, FTSJ3, NT5C1A, CMA1, PRELID3B, STEAP2, CORO7, SEC14L1, SCAMP5, NSUN4, SHISA4, DSC2, DUS3L, LILRB3, TSBP1, BRK1, TMEM9, ALG11, HPR, DHRS7, OMA1, CDC42EP5, C1orf50, ZNF124, LONP2, ARPC2, ARRDC1, PPFIA1, TOR3A, ERCC2, SLC16A13, PDK3, PERP, KCND3, PRSS56, LBH, MAN2B1, RPS23, BACE2, MYOZ3, ATIC, PRSS51, SRD5A3, ZNF266, F2RL1, SHROOM2, ULK4, XKR9, TSPO2, PCDHB16, RPL12, GTF3C6, RAB2B, TSHR, MYOM2, SCN2A, BPHL, PROCA1, LRPAP1, TRMT44, CSGALNACT2, TDP1, PCSK2, AQR, CTTNBP2, DZIP1L, TTC27, ABCB4, RNF224, TJP2, TRANK1, ZNF548, PABPC1L, ZNF44, MTPAP, ZSWIM7, HSPBAP1, MRPL34, ZNF570, PM20D1, KRI1, UFSP2, CLN8, MRPL23, TMEM17, SNAPC1, CEP104, HAUS2, ZNF415, COG4, FBXO15, PEBP1, CPQ, NDUFS1, OTUD3, AP3S2, COL16A1, CDRT15, TRPM8, WDR33, ZDHHC15, MATN2, FHAD1, LCLAT1, PPIL2, PYGO1, TEN1, NME6, CGREF1, ASRGL1, GRIN2A, LRRC37A2, TTC34, EXOSC6, RHCG, ZFAND2A, PILRB, CASP8, NVL, SLC9D1, CWC15, NEURL2, MICA, TOP1MT, RCBTB1, TMEM94, AS3MT, CPT1B, MICB, WASF1, RNF166, YIF1B, ZNF669, PSTPIP2, ACTR1A, S100A16, SRP72, TRMU, CEP250, MRPL51, DYNC2I1, CYRIA, CAB39L, MTHFS, XRRA1, OSBP2, SMTNL1, CRHR2, SMARCE1, EIF2AK3, PDE8B, EPDR1, GSTO1, DLD, GRAMD4, SLC47A1, WDR6, CLBA1, RAB29, HLA-A, SLC9B2, POMT2, GZF1, ZFHX3, CLDN18, PIP5KL1, CNN1, SPATA1, CXCL16, SLC5A9, PPM1J, ATP10D, ERAP1, STK39, CROCC, VN1R1, COQ10A, KIF6, CYP4F11, ZNF100, DNAAF4, COA6, GPR158, LARS1, ZNF492, GRIN3B, SYT3, MPPE1, FAM3A, OCLN, BMPER, MOSPD2, SYNRG, SIGIRR, KANSL1, ZNF880, TMEM116, ZDHHC7, KLHL15, VPS33A, PKNOX2, WDR31, NNT, LRRC23, RFWD3, LACTB2, CNKSR3, CTBS, PILRA, ARHGEF16, HID1, NSUN7, FGF1, NGDN, ACCS, NBPF3, EPM2A, ZNF713, ZNF736, DCAF16, CCHCR1, PSMD5, SART3, ZDHHC5, ITGB3, CCDC127, ETFA, PXDNL, CC2D2B, ZNG1A, LILRA6, APTX, SAMD9L, DHFR, DDX17, LIN7A, UPP1, GRK4, TFE3, SMIM26, SHMT1, ATP10A, TMPRSS7, AMH, RRH, MMP24OS, CENPW, REEP6, RPS6KA1, INAVA, MZT2A, GSTP1, ABCA12, SH2D1A, TSTD1, PIGZ, STK36, MAPK3, KLHDC7A, EOLA1, TPM2, CRYBB2, APMAP, ZNF417, SRR, SPHKAP, GDAP1, ZNF696, EMC9, KDELR2, MMUT, SH3BGRL, SCAPER, STARD10, TMEM59, CNMD, TRIOBP, ERC2, GRK3, TECTB, ACSS3, APIP, PSMC4, RIOK2, ARSD, SLC18A1, ITPRIP, OSBPL1A, C5AR1, BBS9, ARHGAP26, PCTP, GLIPR2, TAF1B, P3H3, SCUBE1, TMEM177, STX3, MDH2, SLC45A1, OTOA, MAP2K2, CARD14, CPT1C, MXRA7, MRAP2, NPIPA2, ARMC1, CNTLN, NLRP2, ALG1L2, CHST9, ZNF419, PPCDC, ANKRD18A, MAN2B2, MTRF1L, SLC36A1, ZNF28, GALC, CLEC2D, RBCK1, BET1L, MFSD6, ALKBH3, STYXL2, ATF6B, GATB, FADS3, SMU1, CATSPER2, NDUFAF2, MLC1, NTPCR, MECR, CNKSR1, LACC1, CLHC1, TMPRSS11A, SUSD1, SNX5, NUDT14, KHK, BEND6, RMDN1, MRPL14, TOGARAM2, IRAK3, SLC25A15, FIGNL1, AGT, POLR1D, NSUN6, RAET1E, SPMAP2L, RWDD2B, THBS2, RGPD8, ZNF257, CLTRN, SAXO2, LY6G5B, DAGLB, IQCB1, UBXN2B, SEPTIN2, ENDOG, RPL36AL, TMEM243, FANCA, CPSF1, RIPPLY2, THUMPD2, SLC1A1, TCEANC, SLC37A4, TMOD3, PSMB9, MTMR1, ARSJ, RBFA, ALDH8A1, ABHD12, MED28, CYTH2, FIBP, KLHL17, PCGF3, MRPS7, XPC, ANKRD9, PRPSAP2, CD151, C14orf119, HGFAC, RABEP1, CCDC57, MBIP, SSR1, ACAD9, GET1, ZNF512B, PCDHA9, KANSL3, TRHR, BEX2, PIGP, PHACTR4, KIF24, DMAP1, NCOR2, DYNC2H1, FOXRED1, CD320, WFIKKN1, WRAP73, YBEY, BCL9, GPR180, SLC35A1, STXBP3, MGST2, PPP2R2B, TRPM1, RPAP1, UPK1B, EXOC3, SPDYE14, DNAJB4, ZNF268, SND1, RAD51C, ZNF835, MYH11, MSH3, GRTP1, FNIP2, DDX55, MALT1, SLC38A11, PPHLN1, KCNK12, DCAKD, RDH13, VAPB, CDO1, GCDH, SPEN, SNX22, PDHX, SPATA6L, CAST, TXNRD3, EIF2A, SOHLH2, CCDC171, FDXACB1, SLC60A2, AGAP9, TAP2, INTS1, WDR91, DORIP1
